Paper: PMC10286347
Gene lists read by software from the paper's tables and supplementary files (Rummagene). Names were converted to human gene symbols, whatever the organism studied; row order is not kept.

Column: 12905_2023_Article_2426.pdf-3-Gene
Genes (6): PTEN, MAP3K4, GID4, CSDE1, FGF12, ZFHX4

Column: 12905_2023_2426_MOESM1_ESM.docx-0-ABCB1
Caption: cycles. She eventually received 8 cycles chemotherapy and received maintenance therapy with bevacizumab q 2**1**  Additional file 1: Supplementary Table 1. The genes list of the 688 genes detected in this case
Genes (66): CBLB, CARM1, CCDC6, BRCA1, CCNA2, ARID1B, AR, BRIP1, BIRC3, ATM, ABRAXAS1, CARD11, BCR, BARD1, BCOR, ADGRA2, CBL, BAP1, ARID1A, BCL2, CBR3, BACH1, BLM, ARAF, ACYP2, BCL2A1, BABAM2, BMPR1A, ABCG2, BRAF, CASP8, ACVR2A, AKT2, CCND1, ATRX, AKT3, AJUBA, ALK, AXIN1, AXL, ARID2, C8orf34, ASXL1, ATAD2, APOB, ACVR1, AXIN2, APC, ATR, AKT1, ACSL3, AFF4, ABL1, BRCC3, BCL6, BTK, BIRC2, BRF1, BCL2L1, AMER1, CASR, BRCA2, BRD4, CBX4, ATF1, B2M

Column: 12905_2023_2426_MOESM1_ESM.docx-0-CCND2
Genes (66): CHEK1, CCNE1, CYP2D6, CTNNA1, DDR1, CTCF, CUL3, CYP17A1, CSMD3, CYP19A1, CYLD, DICER1, CDKN1B, CRKL, CDK4, CCND3, CDC42, CD276, CDC73, CD274, COP1, CHEK2, CXCR4, DNTT, DAXX, CDK8, CDKN1C, CDH1, CDKN2B, CREBBP, CDK12, CFTR, CSDE1, DIS3, DPYD, CYP2C8, CYP11B1, COL22A1, CDH9, CUL4A, DCUN1D1, DMC1, CIC, CSF1R, CDX2, DNMT3A, CTNNB1, CDK6, CREB1, CD74, CDC27, CLK2, CDRT4, CETN2, CUL4B, CD79B, CHD1, COL11A1, DDB2, CDKN2C, CTNND2, CEBPA, DOCK2, CTLA4, DDR2, CDKN2A

Column: 12905_2023_2426_MOESM1_ESM.docx-0-DSCAM
Genes (66): FGF2, EIF4A2, EZH1, ERCC2, FAM135B, FANCM, ETV5, FAT1, FCGR3A, EPHA4, FANCA, EP300, ELAC2, ERCC3, ESR1, FANCF, FANCD2, ELOC, ERCC5, EPHA3, EXT1, FAT4, DYNC2H1, E2F3, ERG, FANCE, EME1, EZR, EXOC2, FAT3, EGFR, FAT2, EDC4, EPCAM, EME2, DUSP4, ERBB2, FAN1, FBXW7, ELF3, FCGR2B, EMSY, EZH2, DUT, EML4, ETV1, ERCC4, FANCI, EPPK1, ETV6, FANCG, FGD4, FANCL, ERBB3, ERF, ERCC6, EPHB1, EWSR1, ETV4, EPHA2, EXT2, FANCC, ERBB4, FANCB, ERCC1, EXO1

Column: 12905_2023_2426_MOESM1_ESM.docx-0-FGF3
Genes (68): HLA-B, GALNT12, FLT4, GSK3B, GID4, FGF10, H3-4, H1-2, H3C3, FLT1, H3C14, HLA-A, FGF6, FOXL2, FGFR4, FLCN, GRM3, GRB7, FGF12, GAB2, FYN, H3C7, FGFR3, H3C1, FLT3, GPS2, HDAC1, GSTP1, H2AX, FRAS1, GNA11, FOXA1, G6PC1, GEN1, GATA4, GATA1, HGF, FLNA, H3C8, GREM1, H3-3A, H3C11, H3C13, H2BC5, GRIN2A, FGF4, FH, GGH, H3C4, H3C6, H3C2, FOXO1, FOXP1, H3C10, FGFR2, ZMYND10, GATA3, GATA2, GNAQ, FGFR1, H3-3B, FGF19, FUBP1, GABRA6, GNAS, GLI1, FGF14, GATA6

Column: 12905_2023_2426_MOESM1_ESM.docx-0-HNF1A
Genes (58): KIF1B, ICOSLG, KLHL6, JAK3, IRF2, MAP2K2, MAP3K4, KLLN, KEAP1, KMT2C, LRRK1, LYN, KDR, LHCGR, IGF2, LATS2, IRF4, HSD3B1, HSP90AA1, KMT5A, JUN, JAK1, IGF1R, JMJD1C, LATS1, KIF5B, INHA, HSPA4, IKBKE, INHBA, MALT1, IDH2, LZTR1, KRAS, IGF1, HRAS, LTK, IL7R, HOXB13, KDM5C, IL10, KMT2B, MAP2K4, LAMA2, KMT2A, KLF6, LRP1B, KMT2D, MAP2K1, KDM6A, JAK2, KNSTRN, HSD17B4, IFNGR1, MAP3K1, LRRK2, IKZF1, INPP4A

Column: 12905_2023_2426_MOESM1_ESM.docx-0-MAP3K13
Genes (63): MYC, NF1, MDM2, MS4A1, MSH2, MAP4K3, NEIL2, MYD88, NFKB1, MECOM, MERTK, MLH3, NFKBIA, MYCN, NFE2L2, MAPK1, NF2, MLH1, MDM4, MYSM1, MAPKAP1, NCOA2, MTAP, NCOR1, MST1, MYOD1, MSH5, MC1R, MDC1, MDH2, NCOA3, MPL, MUC6, NCOR2, MSH6, MET, NCOA4, MAPK3, MAX, MST1R, MGA, MKNK1, MSH3, MYB, MEF2B, MUS81, MTHFR, MEN1, MTRR, MTDH, NEGR1, NABP2, MAP3K14, FTMT, MYCL, NBN, MGMT, MUTYH, MMS19, MUC16, MCL1, MRE11, MSH4

Column: 12905_2023_2426_MOESM1_ESM.docx-0-NHEJ1
Genes (65): PMS2, NKX3-1, NQO1, NR4A3, PAK5, PDGFRA, PBX1, NTRK1, POLQ, PARP1, PHOX2B, PAK1, POLD1, NOTCH3, PNRC1, PLXNA1, NUTM1, PIK3R1, NYAP2, NPM1, NOTCH2, POLG, PIK3CB, PBRM1, PIK3R2, PIK3CA, POLH, NLRP1, PDK1, PGR, PDCD1LG2, NSD1, NTHL1, NTRK3, PARP4, NUDT18, PHF6, PARP2, PARP3, NT5C2, PLK2, PMS1, POT1, PAX5, PDGFRB, PLCG2, NKX2-1, NSD3, PDCD1, PIK3R3, PNPLA3, PAX8, PLK1, PLAG1, POLM, NTRK2, POLE, PCDH9, NOTCH1, NRAS, NSD2, PIK3CG, NUF2, PALB2, POLN

Column: 12905_2023_2426_MOESM1_ESM.docx-0-POU5F1
Genes (64): RB1, PRKCI, RAD51C, PTCH1, RAD54B, RBBP8, PRKD1, PPP4R2, RAD50, RAB35, PTPN11, PTPRD, RAD54L, PREX2, PPARG, RAC1, RAD51B, PPP2R2A, PTPRS, RRAGC, RPS6KA3, PPM1D, RSPO2, PRPF40B, RASA1, PPP6C, RAD51D, RAD21, REL, RHOA, RECQL4, RXRA, PRKDC, PRKAR1A, PRDM1, RAC2, RRAS2, RUFY4, RUNX1, RECQL, PTPRT, RAD51, REEP5, PTCH2, RAD52, RET, RHEB, RAF1, PTP4A1, PRKN, RNF43, ROS1, RPS6KB2, PPP2R1A, PRDM14, PRSS1, RARA, RBM10, PTEN, RFC4, RPS6KA4, RTEL1, PTPRO, RRAS

Column: 12905_2023_2426_MOESM1_ESM.docx-0-RYBP
Genes (67): SOX2, SDHC, SMAD4, SMO, SOX10, SH2B3, TAF1L, SLC28A3, STAG1, SPRED1, SPINK1, SDHD, SOX17, SLC7A8, SLX4, SDC4, SOD2, SESN3, RYR3, STAT5B, SMAD3, SCG5, SRC, SEMA3C, SOX9, SIPA1, SPOPL, WHR1, SMYD3, SHOC2, SF3B1, SUZ12, TAP1, RYR2, SLX1A, SDHAF2, SMARCA1, STAT5A, SGK1, STK40, SHPRH, SMAD2, SOS1, SESN1, SHQ1, SLC45A3, STAT3, SDHB, SH2D1A, STK11, SPOP, SMARCB1, SMARCD1, SRSF2, SUFU, SMARCA4, SESN2, SDHA, SOX4, SLC34A2, SLCO1B1, SETD2, SOCS1, TAF15, STAG2, SYK, SPEN

Column: 12905_2023_2426_MOESM1_ESM.docx-0-TAP2
Genes (62): XRCC3, UPF1, ZBTB16, YES1, TET2, UGT1A1, TNFRSF14, XRCC2, TP63, TP53, TIPARP, ZNRF3, TRRAP, TNFSF11, ZFHX4, XPC, TFE3, ZNF2, TOP1, TGFBR1, TNFAIP3, ZRSR2, WRN, TGFBR2, UMPS, U2AF1, XPA, TEK, ZNF217, YAP1, TET1, TMPRSS2, TOP3A, TUBB3, TRAF2, TPM3, VEGFA, TSC1, ZFHX3, TCF4, WT1, ZNF770, ZNF703, ZMYM3, WEE1, TCF3, VTCN1, YWHAZ, VHL, USP6, TRAF7, TCF7L2, UNC5D, WWTR1, TBX3, TSC2, XRCC1, TSHR, TYMS, TERT, XPO1, TBL1XR1
